Paper: PMC9770155
Source: Rummagene, which extracts columns of genes from supplementary tables. Genes are given as human symbols even where the study used another organism, and not in the table's order.

Column: res-131-0980-s007.xlsx-RI_JC-geneSymbol
Genes (1811): A2M AACS ABCA7 ABCB8 ABCC10 ABCF3 ABCG1 ABCG4 ABHD14A-ACY1 ABHD16A ABTB1 ACAA1 ACAD11 ACAD8 ACAD9 ACADVL ACBD4 ACCS ACE ACSM5 ACTG1 ACTR10 ACTR3 ACVR2B ACY1 ADARB1 ADCK5 ADD1 ADGRB2 ADGRD1 ADGRE5 ADHFE1 ADM AEBP1 AFTPH AKAP8L AKR1B1 AKR1C1 ALDH3A2 ALG10 ALKBH6 ALOX15B ALPK1 ALS2CL AMD1 AMDHD2 AMHR2 AMZ2 ANAPC4 ANK3 ANKHD1-EIF4EBP3 ANKLE1 ANKRD11 ANKRD13B ANKRD13D ANKRD36B ANKRD54 ANKZF1 ANO7 ANO9 ANXA4 ANXA5 ANXA6 AP1G1 AP1G2 AP3D1 AP4M1 AP5Z1 APBB1 APC2 APEH APEX1 AQP10 AQR ARAP1 ARF1 ARF5 ARFGAP1 ARHGAP21 ARHGAP23 ARHGAP26 ARHGAP27 ARHGAP33 ARHGAP35 ARHGAP4 ARHGAP45 ARHGEF1 ARHGEF16 ARHGEF18 ARHGEF4 ARHGEF40 ARID1A ARID5A ARL16 ARL2 ARL6IP4 ARL8A ARMC10 ARMCX4 ARMH1 ARRDC1 ARRDC2 ASAH1 ASCC2 ASIC3 ASL ASPG ASPSCR1 ASXL1 ATAD3B ATAT1 ATF3 ATF4 ATG13 ATG16L1 ATG16L2 ATG4B ATG4D ATG9A ATP13A1 ATP5F1D ATP5MC1 ATP6AP2 ATP6V0B ATP6V1B2 ATRIP ATXN2L ATXN7L2 AZIN2 B2M B4GALNT3 B4GALNT4 B9D1 BAIAP3 BAP1 BAX BAZ2A BBS1 BCAM BCKDHA BCKDK BCL2L11 BCL3 BCLAF1 BCO2 BCS1L BDH2 BECN1 BEST1 BHLHE40 BIRC2 BIRC5 BLTP2 BMAL1 BMI1 BOC BPHL BRAF BRD2 BRF1 BRMS1 BRPF1 BSDC1 BTBD19 BTBD3 BTF3 BTN3A1 BTN3A2 BTN3A3 BUD23 C1D C1R C1orf159 C21orf58 C2CD2L C6orf136 C8orf58 CACNA1A CACNA1G CACNA2D3 CACNB3 CAD CALM3 CAMK2B CAMKK1 CAPN1 CAPN10 CAPN2 CARD19 CARD8 CARM1 CARNS1 CARS1 CARS2 CASC3 CASP2 CATSPERG CC2D1B CCAR2 CCDC136 CCDC14 CCDC150 CCDC157 CCDC159 CCDC180 CCDC183 CCDC24 CCDC28B CCDC33 CCDC78 CCDC82 CCDC88B CCDC90B CCDC9B CCER2 CCHCR1 CCKBR CCNB2 CCNDBP1 CCNK CCNL2 CCS CCT8 CD151 CD247 CD276 CD36 CD37 CD46 CD55 CD79A CD82 CD9 CDC16 CDC37 CDC40 CDC45 CDCA2 CDCA5 CDCA7 CDIN1 CDK10 CDK11A CDK16 CDK18 CDK2 CDK20 CDK5RAP3 CEACAM19 CELF2 CELSR2 CELSR3 CENATAC CENPT CENPV CEP131 CEP164 CEP192 CEP350 CEP95 CEPT1 CERS2 CERS4 CFAP119 CFAP157 CFAP410 CFAP69 CFAP70 CFB CHCHD5 CHCHD7 CHD2 CHD4 CHD6 CHD8 CHKB CHMP2A CHORDC1 CHRD CHRNB1 CHTF18 CHTOP CIAO1 CIMAP3 CIRBP CIZ1 CLCN2 CLCN3 CLCN7 CLEC16A CLEC2D CLK1 CLK3 CLK4 CLMN CLN3 CLPP CLPTM1L CMYA5 CNKSR1 CNKSR2 CNOT3 CNST CNTROB COASY COCH COG2 COG4 COL1A1 COL1A2 COL3A1 COL6A3 COL7A1 COL9A2 COL9A3 COLEC12 COMMD3 COMMD4 COMMD7 COMTD1 COPG1 COPS3 COPS6 COQ10A COQ6 COQ7 COQ8A CORO6 COX4I1 COX7C CPLANE1 CPNE1 CPNE2 CPNE3 CPSF1 CPSF7 CPT1B CPT1C CRACR2B CRBN CREB3 CREB3L4 CREBRF CRELD1 CRHR1 CRIP2 CROCC CSK CSNK1D CSNK1G2 CSNK2A1 CSTPP1 CTC1 CTCF CTDNEP1 CTNNB1 CTPS1 CTSA CTSW CTU2 CUEDC1 CUL9 CUTA CYB5A CYB5D1 CYP2W1 CYP3A43 CYP4V2 CYTH2 DALRD3 DAP3 DAPK1 DBNL DCAF11 DCAF13 DCAF15 DCAF7 DCTN2 DCUN1D4 DCXR DDB2 DDIT3 DDR1 DDX11 DDX17 DDX19A DDX20 DDX24 DDX27 DDX39B DDX3X DDX3Y DDX41 DDX46 DDX47 DDX5 DDX55 DECR2 DEDD DEF8 DENND1C DENND2B DENND4B DENND4C DENND6B DERL2 DERL3 DFFB DGAT1 DGCR8 DGKA DGKZ DHRS1 DHRS2 DHRS4L2 DHX38 DHX57 DHX8 DHX9 DKC1 DLG1 DLG3 DMKN DMTN DNAH1 DNAH11 DNAH2 DNAI1 DNAJA3 DNAJB2 DNAJC11 DNAJC4 DNASE1 DNHD1 DNM1 DNMT1 DOCK8 DPAGT1 DPEP1 DPH1 DPH7 DPP3 DPY19L3 DRAP1 DRC3 DRC4 DRG2 DSN1 DTX3 DUS1L DUSP28 DVL1 DVL2 DVL3 DXO DYNC1H1 DYNC1I2 DYNC1LI1 DYNLL1 DYRK1B DZIP3 E2F4 E4F1 EBF4 ECH1 ECHDC2 ECM1 ECSIT EDC4 EED EEF1A1 EEF1D EEIG1 EFCAB12 EFCAB7 EFEMP2 EFHC1 EFNA1 EGFL8 EGLN2 EHMT1 EIF1 EIF2A EIF2B4 EIF2B5 EIF3B EIF3D EIF3M EIF4A1 EIF4A2 EIF4G1 EIF4G2 EIF5 EIF5A ELAC2 ELF3 ELMO2 ELMOD3 ELP5 EMD EME1 EME2 EMG1 EML2 EML3 EML6 ENDOV ENO2 ENOSF1 ENTREP1 EPB41L2 EPB41L3 EPCAM EPHB6 EPN2 EPN3 EPS8L1 EPS8L2 EPSTI1 ERBB2 ERBB3 ERCC2 ESPL1 ESPN ESYT1 ESYT3 ETV2 EWSR1 EXOC3 EXOC7 EXOSC10 EXOSC2 EXOSC8 EXOSC9 EYA1 F11R FAAH FADS3 FAF2 FAH FAHD2A FAHD2B FAM131B FAM133B FAM135A FAM219B FAM241B FAM3A FAM50A FANCI FANK1 FASTKD4 FBF1 FBL FBRSL1 FBXL15 FBXL6 FBXO7 FBXO9 FBXW10 FBXW12 FCGRT FCRLA FCSK FDX2 FDXR FER1L5 FES FGB FGD3 FHIP2B FIBP FKBP2 FKRP FLAD1 FLII FLNA FLNB FLOT1 FMNL1 FMO1 FMO4 FN1 FNBP1L FSAF1 FSCN2 FSTL3 FTH1 FTSJ1 FTSJ3 FURIN FUS FXR1 FXYD1 FXYD3 FXYD5 FXYD7 FZD6 FZR1 G6PC3 GABARAPL1 GADD45B GALT GAPDH GATD3 GBA2 GBGT1 GCA GCDH GCGR GDI2 GDPD2 GET4 GFUS GGA3 GGNBP2 GGT1 GLB1L3 GLG1 GLT8D1 GLYCTK GLYR1 GMFG GMPPA GMPR2 GNAS GNB2 GNB3 GNL3 GNPTG GOLGA2 GON4L GPAA1 GPAT4 GPATCH2L GPATCH4 GPC1 GPD2 GPS1 GPS2 GPT GRB7 GREP1 GRHL1 GRHL2 GRINA GRK2 GRN GRSF1 GSAP GSDMB GSDMD GSTK1 GSTP1 GSTZ1 GTF2F1 GTF2H2C GTF2H4 GTF3C1 GTPBP2 GTPBP3 GTPBP4 GUCY1A1 GUK1 HAAO HACL2 HADH HADHA HAGHL HARS1 HARS2 HAUS5 HAX1 HCFC1R1 HCN3 HDAC1 HDAC10 HDAC3 HDAC6 HDAC7 HDLBP HELLS HEMK1 HERC5 HERPUD1 HEXA HEXD HFE HGS HIP1R HK1 HLA-A HMBS HMG20B HMGA1 HMGN1 HMGN2 HMGXB3 HNRNPA1 HNRNPC HNRNPH1 HNRNPH3 HNRNPLL HNRNPM HPN HPS4 HSD11B1L HSD17B2 HSD17B4 HSF1 HSF4 HSP90B1 HSPE1 HSPG2 HSPH1 HTRA2 HTT ID1 IDH3A IDH3G IFI16 IFI30 IFRD2 IFT122 IFT140 IFT43 IFT80 IFT88 IGSF9 IKBKB IL11RA IL17RB IL17RC IL32 ILF2 ILF3 ILK ILKAP IMP4 IMPDH2 ING4 INO80E INPP5J INPPL1 INTS11 INTS3 INTS6L INTS8 INTU INVS IPO4 IQCC IQCK IRF3 IRF5 IRF9 ISCU ITFG2 ITGA2B ITGA3 ITGA5 ITGB4 ITIH4 ITPRID2 ITSN1 IZUMO4 JAG1 JMJD7-PLA2G4B JMJD8 JTB KANK1 KAT6B KAT8 KATNB1 KAZN KCNAB3 KCNH8 KCTD7 KDM3A KDM3B KDM5D KIAA1217 KIAA1671 KIF22 KIFC2 KIZ KLC2 KLF8 KLHDC2 KLHDC4 KMT2E KMT5C KPNA5 KRI1 KRIT1 KRT18 KRT8 KRTCAP2 KTN1 L3MBTL2 LAMP1 LARGE2 LARP1B LARP4B LAT LCN12 LDLRAP1 LEMD3 LGALS9 LIG3 LIMD2 LIME1 LIMS2 LIN37 LLGL1 LLGL2 LMLN LMNA LRCH4 LRP1 LRRC46 LRTOMT LSR LST1 LTA4H LTBR LTC4S LUC7L LYPLA2 LZTFL1 LZTR1 MACF1 MAD2L2 MAEA MAF1 MAGED1 MAGED2 MAGIX MAMDC4 MAN2A2 MAN2B1 MAN2C1 MAP1LC3A MAP2K2 MAP2K7 MAP3K1 MAP4K1 MAP4K2 MAP7D1 MAPK15 MAPK7 MAPK8IP3 MAPKBP1 MAST2 MAT2A MAT2B MATR3 MAU2 MBD6 MCM10 MCM3AP MCOLN1 MCRIP2 MDK MDP1 MECR MED12 MED15 MED17 MED25 METTL17 METTL22 METTL23 METTL25B METTL2B METTL3 METTL4 MFAP2 MFF MFN1 MGAT4B MIB2 MICAL1 MICAL2 MICALL2 MICU2 MIIP MINK1 MITD1 MKNK2 MKRN1 MLF2 MLST8 MLX MLXIP MMAB MMP11 MMP23B MMS19 MNMIP1 MOG MORF4L1 MOSPD3 MOV10 MPDU1 MPDZ MPHOSPH8 MPPE1 MPV17 MRNIP MROH1 MRPL23 MRPL4 MRPL52 MRPL55 MRPS18A MRPS22 MRPS7 MRRF MSL1 MSTO1 MT1E MTA1 MTCH1 MTF2 MTG1 MTMR1 MTO1 MTX1 MUS81 MUTYH MXRA8 MYD88 MYH7B MYL3 MYL6 MYL6B MYL7 MYO15A MYO15B MYO18A MYO7A MYO9B MYRF NAA10 NAA40 NAALAD2 NABP2 NACA NADSYN1 NAGK NAGPA NAGS NARF NAT9 NBEAL2 NBPF26 NCAPD2 NCAPH2 NCF1 NCK1 NCKAP5L NCLN NCOR2 NDRG2 NDRG4 NDUFA10 NDUFAF7 NDUFB10 NDUFS2 NDUFS3 NDUFS7 NDUFV1 NECAB3 NECAP1 NECAP2 NEDD1 NEIL1 NEK8 NEK9 NELFCD NELFE NEMF NF1 NFATC4 NFE2L1 NGDN NICN1 NID2 NIP7 NISCH NIT1 NIT2 NKAPD1 NKIRAS2 NKTR NLK NME4 NME9 NOL11 NOL3 NOL8 NOMO1 NONO NOP53 NOP56 NPAS2 NPEPL1 NPEPPS NPHP1 NPIPA1 NPIPB4 NPR2 NPRL2 NR1H2 NR1H3 NR2C2 NRBP2 NSD1 NSG1 NSMAF NSMF NT5C NT5DC2 NTRK1 NUBP2 NUCB1 NUCLEOLIN NUDT17 NUDT22 NUDT5 NUP35 NUP85 NUP88 NXF1 OAZ1 OBSL1 OCEL1 OCIAD2 OGFOD2 OGG1 OGT OLFML3 ORAI1 ORC2 ORMDL1 OS9 OSBPL2 OSGEP OSGEPL1 OTUB1 OXA1L OXSM P2RX4 P2RX6 P3H1 P3H3 P4HTM PA2G4 PABIR3 PABPC1 PABPC4 PACS2 PAF1 PAK6 PAN2 PAPOLG PAQR6 PARP1 PARP9 PAX6 PAXX PBXIP1 PCBP2 PCBP4 PCCB PCDHA13 PCIF1 PCK2 PCNX2 PCYT1B PCYT2 PDCD2L PDCD6 PDE1B PDE4A PDE4DIP PDGFC PDHB PDIA2 PDLIM4 PDPR PDXDC1 PELP1 PFAS PFDN5 PFKL PFKM PGAP2 PGAP3 PGGHG PHAF1 PHB2 PHC1 PHF1 PHF20L1 PHF7 PHGDH PHIP PHKG2 PHPT1 PHYHD1 PIANP PIAS3 PICK1 PIDD1 PIGO PIGQ PIGT PIH1D1 PILRB PIN1 PINK1 PIP4P1 PIP5KL1 PITRM1 PKD1 PKD2 PKN1 PLA2G4B PLAGL1 PLCB1 PLCB2 PLCD4 PLD2 PLD3 PLEKHA1 PLEKHG3 PLEKHG4 PLEKHG5 PLEKHH2 PLEKHJ1 PLEKHM2 PLEKHN1 PLK3 PLPBP PLPP5 PLPPR3 PLSCR3 PLXNB1 PLXNB2 PLXNB3 PML PMM2 PMPCA PNCK PNISR PNKP PNP PNPLA2 PNPLA6 PNPLA7 PNPT1 POFUT2 POGZ POLD1 POLK POLR1C POLR2G POLR2I POLR3C POLR3GL POLRMT POMGNT1 POMT1 POMT2 POR PORCN PPFIA3 PPFIA4 PPFIBP2 PPIA PPIE PPIL2 PPM1J PPM1M PPME1 PPOX PPP1R12A PPP1R12C PPP1R16A PPP1R35 PPP1R8 PPP2CB PPP2R2A PPP4C PPP5C PQBP1 PRKAG1 PRKCSH PRMT2 PRMT5 PROC PRODH PROSER3 PRP4K PRPF31 PRPF38B PRPF39 PRPF40B PRR11 PRR14 PRR29 PRR5 PRRC2A PRRG2 PRRT2 PSD4 PSMA1 PSMA4 PSMB4 PSMC1 PSMC3IP PSMC4 PSMC5 PSMD10 PSMD12 PSMD13 PSMD2 PSMD4 PSMD8 PSME1 PSME2 PSRC1 PTBP1 PTCD3 PTGES2 PTGR2 PTK7 PTMA PTP4A3 PTPN18 PTPN21 PTPN6 PTPRF PTPRM PTPRS PTTG1 PYCR1 PYCR2 QKI QTRT1 RAB24 RAB26 RAB34 RAB37 RAB3IP RAB4B RABGGTA RABGGTB RABL6 RACK1 RAD17 RAD23A RAD52 RAD54L2 RAD9A RALGDS RAN RANBP1 RANBP3 RANGRF RASSF4 RASSF7 RBBP7 RBCK1 RBM25 RBM3 RBM33 RBM39 RBM45 RBM5 RBM6 RBM8A RBMX RC3H2 RCCD1 RCHY1 REC8 RELA RELB RELL2 RELT RETREG2 REX1BD REXO2 RFC5 RFNG RGL2 RGL3 RGN RGP1 RGS1 RGS11 RGS12 RGS2 RGS4 RHBDF1 RHOT2 RHPN1 RIOK1 RIOK3 RIPOR1 RLIG1 RMC1 RMND5B RNASEH2A RNASEH2B RNASEK RNF123 RNF126 RNF167 RNF181 RNF207 RNF213 RNF214 RNF220 RNF40 RNF44 RNPEPL1 ROBO3 ROMO1 RPAIN RPAP1 RPL10 RPL10A RPL11 RPL13 RPL13A RPL14 RPL17 RPL18 RPL18A RPL19 RPL28 RPL3 RPL30 RPL31 RPL37A RPL38 RPL4 RPL7A RPL8 RPL9 RPLP1 RPP21 RPP30 RPS10 RPS11 RPS15 RPS16 RPS17 RPS18 RPS2 RPS20 RPS21 RPS24 RPS26 RPS27 RPS27A RPS28 RPS3 RPS6KB1 RPS6KB2 RPS7 RPS9 RPSA RREB1 RRM2 RRP12 RSRC2 RTF2 RTTN RUFY1 RUNDC3A RUSC1 RUVBL2 RWDD2B SAFB SAMD4A SAMD8 SAP30BP SARM1 SART1 SAT2 SBF1 SCARB2 SCARF1 SCART1 SCHIP1 SCLY SCN1B SCNN1D SCYL1 SDK1 SEC13 SEC14L1 SEC14L2 SEC24C SELENBP1 SEMA3B SEMA4B SETD5 SETD6 SETDB1 SETMAR SF1 SF3A2 SF3B1 SFI1 SFT2D1 SGCE SGSM2 SGSM3 SH3BP2 SHBG SHFL SHKBP1 SHMT2 SIDT2 SIMC1 SIPA1L1 SIRT2 SKIC2 SKIC3 SKIL SLAIN2 SLC12A4 SLC17A9 SLC20A1 SLC22A5 SLC25A3 SLC25A37 SLC26A6 SLC27A1 SLC29A1 SLC2A11 SLC2A4RG SLC33A1 SLC33A2 SLC35A1 SLC35A5 SLC35B1 SLC38A7 SLC39A5 SLC39A9 SLC3A2 SLC44A2 SLC47A1 SLC4A2 SLC5A6 SLC5A9 SLC75A1 SLC7A6 SLC9A5 SLC9A6 SLFN13 SMAD3 SMARCB1 SMARCC2 SMC4 SMOX SMPD4 SMTN SMYD2 SNAP23 SNRNP25 SNRNP48 SNRPA1 SNRPE SNX15 SNX17 SNX21 SNX27 SNX32 SOCS2 SORBS3 SPACA6 SPAG4 SPAG8 SPATA20 SPATA7 SPEF1 SPEF2 SPEG SPG7 SPHK1 SPINT2 SPNS2 SPSB3 SPTAN1 SREK1 SRRM1 SRRM2 SRSF5 SSB SSBP4 SSH3 SSR4 SSRP1 SSX2IP ST3GAL1 STAB1 STARD3 STARD3NL STARD9 STAT2 STIL STK11 STK16 STRIP1 STUB1 STX10 STX16 STX18 STX4 STXBP2 SULF2 SUN1 SUN2 SUOX SUPT6H SUSD2 SYMPK SYNE2 SYTL1 SYTL3 SYVN1 SZT2 TACO1 TAF15 TAF1D TAF6 TAMM41 TANC1 TAPBPL TARDBP TASOR2 TATDN1 TBC1D25 TBC1D26 TBCE TBK1 TBL3 TCAIM TCEA2 TCEAL2 TCEAL4 TCF21 TCF25 TCF3 TCF7 TCIRG1 TCOF1 TDG TDRD10 TDRD12 TECR TECTA TEDC2 TEKT2 TEPSIN TERF2 TFAP2A TGFB1I1 TGFBI THBS1 THOC1 THOC6 THOP1 TIE1 TIMELESS TIMM21 TINAGL1 TJAP1 TKFC TLCD3A TLE6 TLN2 TM7SF2 TMED9 TMEM106A TMEM107 TMEM120A TMEM132A TMEM138 TMEM141 TMEM147 TMEM150A TMEM175 TMEM176A TMEM191B TMEM191C TMEM208 TMEM222 TMEM234 TMEM25 TMEM259 TMEM33 TMEM59L TMEM79 TMEM80 TMEM91 TMEM94 TMEM98 TMUB2 TMX2 TNFRSF10B TNFRSF25 TNK1 TNNT2 TNRC6A TNS1 TNS2 TNS3 TOP3B TOX4 TP53 TPCN1 TPM1 TPM2 TPM3 TPP1 TPPP2 TRABD TRAF4 TRAPPC11 TRAPPC13 TRAPPC2L TRAPPC4 TRAPPC6B TRIM22 TRIM27 TRIM28 TRIM33 TRIM41 TRIM6 TRIM69 TRIP10 TRIP6 TRMT1 TRMT13 TRMU TRNAU1AP TRO TROAP TRPC4 TRPM4 TRPM7 TRPT1 TSC1 TSC2 TSEN2 TSEN54 TSLIG2 TSLIG3C TSNAXIP1 TSPAN1 TSPAN17 TSPAN31 TSPAN32 TSPAN4 TSPYL2 TTC12 TTC14 TTC19 TTC23 TTC3 TTC31 TTC8 TTLL3 TUBB6 TUBGCP4 TUBGCP6 TXNIP U2AF1L4 UAP1L1 UBA5 UBA52 UBE2D3 UBE2Q1 UBE2T UBE2V1 UBE3A UBL5 UBR1 UBXN1 UBXN11 UBXN4 UBXN6 UCHL1 UCKL1 UGP2 UHMK1 ULK3 UNC119 UNC45A UNC50 UPF1 UQCRQ URM1 UROD USE1 USF2 USP11 USP14 USP15 USP16 USP20 USP21 USP34 USP39 USP42 USP5 VARS1 VARS2 VASH2 VDAC2 VILL VIM VMA12 VPS11 VPS13B VPS13D VPS16 VPS28 VPS37A VPS51 WAC WBP1 WBP2 WDR11 WDR19 WDR55 WDR6 WDR70 WDR73 WDR74 WDR81 WDR83 WDR90 WDR97 WDTC1 WHR1 WRAP53 WWP2 XBP1 XPNPEP1 XPO1 XPOT YARS1 YBX2 YBX3 YIPF3 YJU2B YWHAB ZBED11 ZBTB35 ZC3H11A ZC3H14 ZC3H18 ZCCHC8 ZDHHC13 ZDHHC14 ZDHHC5 ZFAND1 ZFAND2B ZFC3H1 ZFP69B ZFPL1 ZFYVE19 ZGPAT ZKSCAN1 ZMIZ2 ZMYM2 ZNF10 ZNF181 ZNF226 ZNF232 ZNF276 ZNF317 ZNF333 ZNF34 ZNF383 ZNF419 ZNF446 ZNF517 ZNF593 ZNF653 ZNF655 ZNF7 ZNF711 ZNF74 ZNF76 ZNF789 ZNG1A ZSCAN2 ZSCAN25 ZSWIM7 ZSWIM8 ZYX

Column: res-131-0980-s007.xlsx-RI_JCEC-geneSymbol
Genes (1823): A2M AACS ABCA7 ABCB8 ABCC10 ABCF3 ABCG1 ABCG4 ABHD14A-ACY1 ABHD16A ABTB1 ACAA1 ACAD11 ACAD8 ACAD9 ACADVL ACBD4 ACCS ACE ACSM5 ACTG1 ACTR10 ACTR3 ACVR2B ACY1 ADAMTSL1 ADARB1 ADCK5 ADD1 ADGRB2 ADGRD1 ADGRE5 ADGRG5 ADHFE1 ADM AEBP1 AFTPH AKAP8L AKR1B1 AKR1C1 ALDH3A2 ALDH3B1 ALG10 ALKBH6 ALOX15B ALPK1 ALS2CL AMD1 AMDHD2 AMHR2 AMZ2 ANAPC4 ANK3 ANKHD1-EIF4EBP3 ANKLE1 ANKRD11 ANKRD13B ANKRD13D ANKRD36B ANKRD54 ANKZF1 ANO7 ANO9 ANXA4 ANXA5 ANXA6 AP1G1 AP1G2 AP3D1 AP4M1 AP5Z1 APBB1 APC2 APEH APEX1 AQP10 AQR ARAP1 ARF1 ARF5 ARFGAP1 ARHGAP21 ARHGAP23 ARHGAP26 ARHGAP27 ARHGAP33 ARHGAP35 ARHGAP4 ARHGAP45 ARHGEF1 ARHGEF16 ARHGEF18 ARHGEF4 ARHGEF40 ARID1A ARID5A ARL16 ARL2 ARL6IP4 ARL8A ARMC10 ARMCX4 ARMH1 ARRDC1 ARRDC2 ASAH1 ASCC2 ASIC3 ASL ASPG ASPSCR1 ASXL1 ATAD3B ATAT1 ATF3 ATF4 ATG13 ATG16L1 ATG16L2 ATG4B ATG4D ATG9A ATP13A1 ATP5F1D ATP5MC1 ATP6AP2 ATP6V0B ATP6V1B2 ATRIP ATXN2L ATXN7L2 AZIN2 B2M B4GALNT3 B4GALNT4 B9D1 BAIAP3 BAP1 BAX BAZ2A BBS1 BCAM BCKDHA BCKDK BCL2L11 BCL3 BCLAF1 BCO2 BCS1L BDH2 BECN1 BEST1 BHLHE40 BIRC2 BIRC5 BLTP2 BMAL1 BMI1 BOC BPHL BRAF BRD2 BRF1 BRMS1 BRPF1 BSDC1 BTBD19 BTBD3 BTF3 BTN3A1 BTN3A2 BTN3A3 BUD23 C1D C1R C1orf159 C21orf58 C2CD2L C6orf136 C8orf58 CACNA1A CACNA1G CACNA2D3 CACNB3 CAD CALM3 CAMK2B CAMKK1 CAPN1 CAPN10 CAPN2 CARD19 CARD8 CARM1 CARNS1 CARS1 CARS2 CASC3 CASP2 CATSPERG CC2D1B CCAR2 CCDC136 CCDC14 CCDC150 CCDC157 CCDC159 CCDC180 CCDC183 CCDC24 CCDC28B CCDC33 CCDC78 CCDC82 CCDC88B CCDC90B CCDC9B CCER2 CCHCR1 CCKBR CCNB2 CCNDBP1 CCNK CCNL2 CCS CCT8 CD151 CD247 CD276 CD36 CD37 CD46 CD55 CD79A CD82 CD9 CDC16 CDC37 CDC40 CDC45 CDCA2 CDCA5 CDCA7 CDIN1 CDK10 CDK11A CDK16 CDK18 CDK2 CDK20 CDK5RAP3 CEACAM19 CELF2 CELSR2 CELSR3 CENATAC CENPT CENPV CEP131 CEP164 CEP192 CEP350 CEP95 CEPT1 CERS2 CERS4 CFAP119 CFAP157 CFAP410 CFAP69 CFAP70 CFB CHCHD5 CHCHD7 CHD2 CHD4 CHD6 CHD8 CHKB CHMP2A CHORDC1 CHRD CHRNB1 CHTF18 CHTOP CIAO1 CIMAP3 CIRBP CIZ1 CLCN2 CLCN3 CLCN7 CLEC16A CLEC2D CLK1 CLK3 CLK4 CLMN CLN3 CLPP CLPTM1L CMYA5 CNKSR1 CNKSR2 CNOT3 CNST CNTROB COASY COCH COG2 COG4 COL1A1 COL1A2 COL3A1 COL6A3 COL7A1 COL9A2 COL9A3 COLEC12 COMMD3 COMMD4 COMMD7 COMTD1 COPG1 COPS3 COPS6 COQ10A COQ6 COQ7 COQ8A CORO6 COX4I1 COX7C CPLANE1 CPNE1 CPNE2 CPNE3 CPSF1 CPSF7 CPT1B CPT1C CRACR2B CRBN CREB3 CREB3L4 CREBRF CRELD1 CRHR1 CRIP2 CROCC CSK CSNK1D CSNK1G2 CSNK2A1 CSTPP1 CTC1 CTCF CTDNEP1 CTNNB1 CTPS1 CTSA CTSW CTU2 CUEDC1 CUL9 CUTA CYB5A CYB5D1 CYP2W1 CYP3A43 CYP4V2 CYTH2 DALRD3 DAP3 DAPK1 DBNL DCAF11 DCAF13 DCAF15 DCAF7 DCTN2 DCUN1D4 DCXR DDB2 DDIT3 DDR1 DDX11 DDX17 DDX19A DDX20 DDX24 DDX27 DDX39B DDX3X DDX3Y DDX41 DDX46 DDX47 DDX5 DDX55 DECR2 DEDD DEF8 DENND1C DENND2B DENND4B DENND4C DENND6B DERL2 DERL3 DFFB DGAT1 DGCR8 DGKA DGKZ DHRS1 DHRS2 DHRS4L2 DHX38 DHX57 DHX8 DHX9 DKC1 DLEC1 DLG1 DLG3 DMKN DMTN DNAH1 DNAH11 DNAH2 DNAI1 DNAJA3 DNAJB2 DNAJC11 DNAJC4 DNASE1 DNHD1 DNM1 DNMT1 DOCK8 DPAGT1 DPEP1 DPH1 DPH7 DPP3 DPY19L3 DRAP1 DRC3 DRC4 DRG2 DSN1 DTX3 DUS1L DUSP28 DVL1 DVL2 DVL3 DXO DYNC1H1 DYNC1I2 DYNC1LI1 DYNLL1 DYRK1B DZIP3 E2F4 E4F1 EBF4 ECH1 ECHDC2 ECM1 ECSIT EDC4 EED EEF1A1 EEF1D EEIG1 EFCAB12 EFCAB7 EFEMP2 EFHC1 EFNA1 EGFL8 EGLN2 EHMT1 EIF1 EIF2A EIF2B4 EIF2B5 EIF3B EIF3D EIF3M EIF4A1 EIF4A2 EIF4G1 EIF4G2 EIF5 EIF5A ELAC2 ELF3 ELMO2 ELMOD3 ELP5 EMD EME1 EME2 EMG1 EML2 EML3 EML6 ENDOV ENO2 ENOSF1 ENTREP1 EPB41L2 EPB41L3 EPCAM EPHB6 EPN2 EPN3 EPS8L1 EPS8L2 EPSTI1 ERBB2 ERBB3 ERCC2 ESPL1 ESPN ESYT1 ESYT3 ETV2 EWSR1 EXOC3 EXOC7 EXOSC10 EXOSC2 EXOSC8 EXOSC9 EYA1 F11R FAAH FADS3 FAF2 FAH FAHD2A FAHD2B FAM131B FAM133B FAM135A FAM219B FAM241B FAM3A FAM50A FANCI FANK1 FASTKD4 FBF1 FBL FBRSL1 FBXL15 FBXL6 FBXO7 FBXO9 FBXW10 FBXW12 FCGRT FCRLA FCSK FDX2 FDXR FER1L5 FES FGB FGD3 FHIP2B FIBP FKBP2 FKRP FLAD1 FLII FLNA FLNB FLOT1 FMNL1 FMO1 FMO4 FN1 FNBP1L FSAF1 FSCN2 FSTL3 FTH1 FTSJ1 FTSJ3 FURIN FUS FXR1 FXYD1 FXYD3 FXYD5 FXYD7 FZD6 FZR1 G6PC3 GABARAPL1 GADD45B GALT GAPDH GATD3 GBA2 GBGT1 GCA GCDH GCGR GDI2 GDPD2 GET4 GFUS GGA3 GGNBP2 GGT1 GLB1L3 GLG1 GLT8D1 GLYCTK GLYR1 GMFG GMPPA GMPR2 GNAS GNB2 GNB3 GNL3 GNPTG GOLGA2 GON4L GPAA1 GPAT4 GPATCH2L GPATCH4 GPC1 GPD2 GPS1 GPS2 GPT GRB7 GREP1 GRHL1 GRHL2 GRINA GRK2 GRM2 GRN GRSF1 GSAP GSDMB GSDMD GSTK1 GSTP1 GSTZ1 GTF2F1 GTF2H2C GTF2H4 GTF3C1 GTPBP2 GTPBP3 GTPBP4 GUCY1A1 GUK1 HAAO HACL2 HADH HADHA HAGHL HARS1 HARS2 HAUS5 HAX1 HCFC1R1 HCN3 HDAC1 HDAC10 HDAC3 HDAC6 HDAC7 HDLBP HELLS HEMK1 HERC5 HERPUD1 HEXA HEXD HFE HGS HIP1R HK1 HLA-A HMBS HMG20B HMGA1 HMGN1 HMGN2 HMGXB3 HNRNPA1 HNRNPC HNRNPH1 HNRNPH3 HNRNPLL HNRNPM HPN HPS4 HSD11B1L HSD17B2 HSD17B4 HSF1 HSF4 HSP90B1 HSPE1 HSPG2 HSPH1 HTRA2 HTT ID1 IDH3A IDH3G IFI16 IFI30 IFRD2 IFT122 IFT140 IFT43 IFT80 IFT88 IGSF9 IKBKB IL11RA IL17RB IL17RC IL32 ILF2 ILF3 ILK ILKAP IMP4 IMPDH2 ING4 INO80E INPP5J INPPL1 INTS11 INTS3 INTS6L INTS8 INTU INVS IPO4 IQCC IQCK IRF3 IRF5 IRF9 ISCU ITFG2 ITGA2B ITGA3 ITGA5 ITGB4 ITIH4 ITK ITPRID2 ITSN1 IZUMO4 JAG1 JMJD7-PLA2G4B JMJD8 JTB KANK1 KAT6B KAT8 KATNB1 KAZN KCNAB3 KCNH8 KCTD7 KDM3A KDM3B KDM5D KIAA1217 KIAA1671 KIF22 KIFC2 KIZ KLC2 KLF8 KLHDC2 KLHDC4 KMT2E KMT5C KNG1 KPNA5 KRI1 KRIT1 KRT18 KRT8 KRTCAP2 KTN1 L3MBTL2 LAMP1 LARGE2 LARP1B LARP4B LAT LCN12 LDLRAP1 LEMD3 LGALS9 LIG3 LIMD2 LIME1 LIMS2 LIN37 LLGL1 LLGL2 LMLN LMNA LRCH4 LRP1 LRRC46 LRTOMT LSR LST1 LTA4H LTBR LTC4S LUC7L LYPLA2 LZTFL1 LZTR1 MACF1 MAD2L2 MAEA MAF1 MAGED1 MAGED2 MAGIX MAMDC4 MAN2A2 MAN2B1 MAN2C1 MAP1LC3A MAP2K2 MAP2K7 MAP3K1 MAP4K1 MAP4K2 MAP7D1 MAPK15 MAPK7 MAPK8IP3 MAPKBP1 MAST2 MAT2A MAT2B MATR3 MAU2 MBD6 MCM10 MCM3AP MCOLN1 MCRIP2 MDK MDP1 MECR MED12 MED15 MED17 MED25 METTL17 METTL22 METTL23 METTL25B METTL2B METTL3 METTL4 MFAP2 MFF MFN1 MFSD2B MGAT4B MIB2 MICAL1 MICAL2 MICALL2 MICU2 MIIP MINK1 MITD1 MKNK2 MKRN1 MLF2 MLST8 MLX MLXIP MMAB MMP11 MMP23B MMS19 MNMIP1 MOG MORF4L1 MOSPD3 MOV10 MPDU1 MPDZ MPHOSPH8 MPPE1 MPV17 MRNIP MROH1 MRPL23 MRPL4 MRPL52 MRPL55 MRPS18A MRPS22 MRPS7 MRRF MSL1 MSTO1 MT1E MTA1 MTCH1 MTF2 MTG1 MTMR1 MTO1 MTX1 MUS81 MUTYH MXRA8 MYD88 MYH7B MYL3 MYL6 MYL6B MYL7 MYO15A MYO15B MYO18A MYO7A MYO9B MYRF NAA10 NAA40 NAALAD2 NABP2 NACA NADSYN1 NAGK NAGPA NAGS NARF NAT9 NBEAL2 NBPF26 NCAPD2 NCAPH2 NCF1 NCK1 NCKAP5L NCLN NCOR2 NDRG2 NDRG4 NDUFA10 NDUFAF7 NDUFB10 NDUFS2 NDUFS3 NDUFS7 NDUFV1 NECAB3 NECAP1 NECAP2 NEDD1 NEIL1 NEK8 NEK9 NELFCD NELFE NEMF NF1 NFATC4 NFE2L1 NGDN NICN1 NID2 NIP7 NISCH NIT1 NIT2 NKAPD1 NKIRAS2 NKTR NLK NME4 NME9 NOL11 NOL3 NOL8 NOMO1 NONO NOP53 NOP56 NPAS2 NPEPL1 NPEPPS NPHP1 NPIPA1 NPIPB4 NPR2 NPRL2 NR1H2 NR1H3 NR2C2 NRBP2 NSD1 NSG1 NSMAF NSMF NT5C NT5DC2 NTRK1 NUBP2 NUCB1 NUCLEOLIN NUDT17 NUDT22 NUDT5 NUP35 NUP85 NUP88 NXF1 OAZ1 OBSL1 OCEL1 OCIAD2 OGFOD2 OGG1 OGT OLFML3 ORAI1 ORC2 ORMDL1 OS9 OSBPL2 OSGEP OSGEPL1 OTUB1 OXA1L OXSM P2RX4 P2RX6 P3H1 P3H3 P4HTM PA2G4 PABIR3 PABPC1 PABPC4 PACS2 PAF1 PAK6 PAN2 PAPOLG PAQR6 PARP1 PARP9 PAX6 PAXX PBXIP1 PCBP2 PCBP4 PCCB PCDHA13 PCIF1 PCK2 PCNX2 PCYT1B PCYT2 PDCD2L PDCD6 PDE1B PDE4A PDE4DIP PDGFC PDHB PDIA2 PDLIM4 PDPR PDXDC1 PELP1 PFAS PFDN5 PFKL PFKM PGAP2 PGAP3 PGGHG PHAF1 PHB2 PHC1 PHF1 PHF20L1 PHF7 PHGDH PHIP PHKG2 PHPT1 PHYHD1 PIANP PIAS3 PICK1 PIDD1 PIGO PIGQ PIGT PIH1D1 PILRB PIN1 PINK1 PIP4P1 PIP5KL1 PITRM1 PKD1 PKD2 PKN1 PLA2G4B PLAGL1 PLCB1 PLCB2 PLCD4 PLD2 PLD3 PLEKHA1 PLEKHG3 PLEKHG4 PLEKHG5 PLEKHH2 PLEKHJ1 PLEKHM2 PLEKHN1 PLK3 PLPBP PLPP5 PLPPR3 PLSCR3 PLXNB1 PLXNB2 PLXNB3 PML PMM2 PMPCA PNCK PNISR PNKP PNP PNPLA2 PNPLA6 PNPLA7 PNPO PNPT1 POFUT2 POGZ POLD1 POLK POLR1C POLR2G POLR2I POLR3C POLR3GL POLRMT POMGNT1 POMT1 POMT2 POR PORCN PPFIA3 PPFIA4 PPFIBP2 PPIA PPIE PPIL2 PPM1J PPM1M PPME1 PPOX PPP1R12A PPP1R12C PPP1R16A PPP1R35 PPP1R8 PPP2CB PPP2R2A PPP4C PPP5C PQBP1 PRKAG1 PRKCSH PRMT2 PRMT5 PROC PRODH PROSER3 PRP4K PRPF31 PRPF38B PRPF39 PRPF40B PRR11 PRR14 PRR29 PRR5 PRRC2A PRRG2 PRRT2 PSD4 PSMA1 PSMA4 PSMB4 PSMC1 PSMC3IP PSMC4 PSMC5 PSMD10 PSMD12 PSMD13 PSMD2 PSMD4 PSMD8 PSME1 PSME2 PSRC1 PTBP1 PTCD3 PTGES2 PTGR2 PTK7 PTMA PTP4A3 PTPN18 PTPN21 PTPN6 PTPRF PTPRM PTPRS PTTG1 PYCR1 PYCR2 QKI QTRT1 RAB24 RAB26 RAB34 RAB37 RAB3IP RAB4B RABGGTA RABGGTB RABL6 RACK1 RAD17 RAD23A RAD52 RAD54L2 RAD9A RALGDS RAN RANBP1 RANBP3 RANGRF RASSF4 RASSF7 RBBP7 RBCK1 RBM25 RBM3 RBM33 RBM39 RBM45 RBM5 RBM6 RBM8A RBMX RC3H2 RCCD1 RCHY1 REC8 RELA RELB RELL2 RELT RETREG2 REX1BD REXO2 RFC5 RFNG RGL2 RGL3 RGN RGP1 RGS1 RGS11 RGS12 RGS2 RGS4 RHBDF1 RHOT2 RHPN1 RIOK1 RIOK3 RIPOR1 RLIG1 RMC1 RMND5B RNASEH2A RNASEH2B RNASEK RNF123 RNF126 RNF167 RNF181 RNF207 RNF213 RNF214 RNF220 RNF40 RNF44 RNPEPL1 ROBO3 ROMO1 RPAIN RPAP1 RPL10 RPL10A RPL11 RPL13 RPL13A RPL14 RPL17 RPL18 RPL18A RPL19 RPL28 RPL3 RPL30 RPL31 RPL37A RPL38 RPL4 RPL7A RPL8 RPL9 RPLP1 RPP21 RPP30 RPS10 RPS11 RPS15 RPS16 RPS17 RPS18 RPS2 RPS20 RPS21 RPS24 RPS26 RPS27 RPS27A RPS28 RPS3 RPS6KB1 RPS6KB2 RPS7 RPS9 RPSA RREB1 RRM2 RRP12 RSRC2 RTF2 RTTN RUFY1 RUNDC3A RUSC1 RUVBL2 RWDD2B SAFB SAMD4A SAMD8 SAP30BP SARM1 SART1 SAT2 SBF1 SCARB2 SCARF1 SCART1 SCHIP1 SCLY SCN1B SCNN1D SCYL1 SDK1 SEC13 SEC14L1 SEC14L2 SEC24C SELENBP1 SEMA3B SEMA4B SETD5 SETD6 SETDB1 SETMAR SF1 SF3A2 SF3B1 SFI1 SFT2D1 SGCE SGSM2 SGSM3 SH3BP2 SH3TC1 SHBG SHFL SHKBP1 SHMT2 SIDT2 SIMC1 SIPA1L1 SIRT2 SKIC2 SKIC3 SKIL SLAIN2 SLC12A4 SLC17A9 SLC20A1 SLC22A5 SLC25A3 SLC25A37 SLC26A6 SLC27A1 SLC29A1 SLC2A11 SLC2A4RG SLC33A1 SLC33A2 SLC35A1 SLC35A5 SLC35B1 SLC38A7 SLC39A5 SLC39A9 SLC3A2 SLC44A2 SLC47A1 SLC4A2 SLC5A6 SLC5A9 SLC6A1 SLC75A1 SLC7A6 SLC9A5 SLC9A6 SLFN13 SMAD3 SMARCB1 SMARCC2 SMC4 SMOX SMPD4 SMTN SMYD2 SNAP23 SNRNP25 SNRNP48 SNRPA1 SNRPE SNX15 SNX17 SNX21 SNX27 SNX32 SOCS2 SORBS3 SPACA6 SPAG4 SPAG8 SPATA20 SPATA7 SPEF1 SPEF2 SPEG SPG7 SPHK1 SPINT2 SPNS2 SPSB3 SPTAN1 SREK1 SRRM1 SRRM2 SRSF5 SSB SSBP4 SSH3 SSR4 SSRP1 SSX2IP ST3GAL1 STAB1 STARD3 STARD3NL STARD9 STAT2 STIL STK11 STK16 STRIP1 STUB1 STX10 STX16 STX18 STX4 STXBP2 SULF2 SUN1 SUN2 SUOX SUPT6H SUSD2 SYMPK SYNE2 SYTL1 SYTL3 SYVN1 SZT2 TACO1 TAF15 TAF1D TAF6 TAMM41 TANC1 TAPBPL TARDBP TASOR2 TATDN1 TBC1D25 TBC1D26 TBCE TBK1 TBL3 TCAIM TCEA2 TCEAL2 TCEAL4 TCF21 TCF25 TCF3 TCF7 TCIRG1 TCOF1 TDG TDRD10 TDRD12 TECR TECTA TEDC2 TEKT2 TEPSIN TERF2 TFAP2A TGFB1I1 TGFBI THBS1 THOC1 THOC6 THOP1 TIE1 TIMELESS TIMM21 TINAGL1 TJAP1 TKFC TLCD3A TLE6 TLN2 TM7SF2 TMED9 TMEM106A TMEM107 TMEM120A TMEM132A TMEM138 TMEM141 TMEM147 TMEM150A TMEM175 TMEM176A TMEM191B TMEM191C TMEM208 TMEM222 TMEM234 TMEM25 TMEM259 TMEM33 TMEM59L TMEM79 TMEM80 TMEM91 TMEM94 TMEM98 TMUB2 TMX2 TNFRSF10B TNFRSF25 TNK1 TNNT2 TNRC6A TNS1 TNS2 TNS3 TOGARAM2 TOP3B TOX4 TP53 TPCN1 TPM1 TPM2 TPM3 TPP1 TPPP2 TRABD TRAF4 TRAPPC11 TRAPPC13 TRAPPC2L TRAPPC4 TRAPPC6B TRIM22 TRIM27 TRIM28 TRIM33 TRIM41 TRIM6 TRIM69 TRIP10 TRIP6 TRMT1 TRMT13 TRMU TRNAU1AP TRO TROAP TRPC4 TRPM4 TRPM7 TRPT1 TSC1 TSC2 TSEN2 TSEN54 TSLIG2 TSLIG3C TSNAXIP1 TSPAN1 TSPAN17 TSPAN31 TSPAN32 TSPAN4 TSPYL2 TTC12 TTC14 TTC19 TTC23 TTC3 TTC31 TTC8 TTLL3 TUBB6 TUBGCP4 TUBGCP6 TXNIP U2AF1L4 UAP1L1 UBA5 UBA52 UBE2D3 UBE2Q1 UBE2T UBE2V1 UBE3A UBL5 UBR1 UBXN1 UBXN11 UBXN4 UBXN6 UCHL1 UCKL1 UGP2 UHMK1 ULK3 UNC119 UNC45A UNC50 UPF1 UQCRQ URM1 UROD USE1 USF2 USP11 USP14 USP15 USP16 USP20 USP21 USP34 USP39 USP42 USP5 VARS1 VARS2 VASH2 VDAC2 VILL VIM VMA12 VPS11 VPS13B VPS13D VPS16 VPS28 VPS37A VPS51 WAC WBP1 WBP2 WDR11 WDR19 WDR55 WDR6 WDR70 WDR73 WDR74 WDR81 WDR83 WDR90 WDR97 WDTC1 WHR1 WRAP53 WWP2 XBP1 XPNPEP1 XPO1 XPOT YARS1 YBX2 YBX3 YIPF3 YJU2B YWHAB ZBED11 ZBTB35 ZC3H11A ZC3H14 ZC3H18 ZCCHC8 ZDHHC13 ZDHHC14 ZDHHC5 ZFAND1 ZFAND2B ZFC3H1 ZFP69B ZFPL1 ZFYVE19 ZGPAT ZKSCAN1 ZMIZ2 ZMYM2 ZNF10 ZNF181 ZNF226 ZNF232 ZNF276 ZNF317 ZNF333 ZNF34 ZNF383 ZNF419 ZNF446 ZNF517 ZNF593 ZNF653 ZNF655 ZNF7 ZNF711 ZNF74 ZNF76 ZNF789 ZNG1A ZSCAN2 ZSCAN25 ZSWIM7 ZSWIM8 ZYX

Column: res-131-0980-s008.xlsx-Regulated_gene_exon_orthologs-human; res-131-0980-s008.xlsx-Regulated_gene_exon_orthologs-Unnamed_12
Genes (29): AFF4 ANK2 CACNB1 CCSER2 CDK5RAP1 CUX1 DDR1 FLNC HDAC5 HSPG2 KCTD17 KIZ MADD MASP1 ME2 MYBPC3 MYCBP2 MYO18A NBEA PHLDB1 PLEKHA7 PLEKHG4B PPA2 PPFIA4 RBFOX2 SLC8A1 SYNRG SYTL2 VAV2

Column: res-131-0980-s008.xlsx-Reg_zf_exons_with_human_ortho-GeneID; res-131-0980-s008.xlsx-Reg_zf_exons_with_human_ortho-GeneSymbol
Genes (78): ACSS2 ADAMTS12 ANK2 ARAP3 ARMC3 ASB5 ATG4C ATP2B3 BGN CACNA1A CACNA1B CACNB1 CACNB2 CAMK2B CASKIN2 CCNB3 CCNT2 CCSER2 CDK5RAP1 CELF4 CEP170B CLASP1 COL6A3 CTDSP2 DAZAP1 DHRSX DIP2C EIF4B ENPP2 FBLN7 FBXL15 FLNC GATD1 GRIA3 HCCS HDAC5 KIZ LYPLA1 MAGI2 MASP1 MCOLN3 MCTP1 MICU3 MLLT1 MTUS2 MYBPC3 MYCBP2 MYT1 NBEA NDUFAF1 NEO1 NRG1 PDE7A PFDN5 PHC2 PPA2 PPIP5K1 PRXL2C PUSL1 RAP1GAP RNF157 RNFT2 SCAF4 SH2D5 SH3GLB1 SLC8A1 SPAG9 SRRD SSH1 TMEM132A TMEM132B TPD52L2 TPM1 TXNDC16 UBL7 ULK1 VAV2 ZNF335
